Paper: PMC9668826
Source: Rummagene, which extracts columns of genes from supplementary tables. Genes are given as human symbols even where the study used another organism, and not in the table's order.

Column: 41467_2022_34676_MOESM4_ESM.xlsx-Supp_Fig_8C-Unnamed_0
Genes (10): PDCD1, CD80, CXCL10, IL10RA, IL17RB, IFNG, FOXP3, CD40, B2M, GZMB
